Paper: PMC4240652
Gene lists read by software from the paper's tables and supplementary files (Rummagene). Names were converted to human gene symbols, whatever the organism studied; row order is not kept.

Column: pone.0113724.s003.xls-Table_S3-Gene_Symbol
Caption: Detailed information regarding the observed changes in the genes and pathways is given in **Table S3**  Genes involved in the inflammation-related pathway induced by the high-fat, high-sucrose diet in the liver. (XLS)  Click here for additional data file
Genes (44): PLIN1, PTPN11, PPP3CA, JUN, TLR7, FGF21, IFITM1, RHOH, GADD45G, IL2RG, TLR8, VAV1, FGR, JAK3, CX3CR1, ACOX1, HLA-DMB, CACNA1S, ACSL1, INHBE, INHBC, PTK2B, DOCK2, DUSP9, TAP1, PLCG2, HLA-DOB, IL2RB, PRKCA, CLDN10, HLA-DMA, PPP5C, MYC, HLA-A, IL4R, CPT1C, HLA-DRB1, XCR1, LILRB3, CXCL2, FADS2, VAV3, FOS, PIK3CD
